Paper: PMC10145467
Source: Rummagene, which extracts columns of genes from supplementary tables. Genes are given as human symbols even where the study used another organism, and not in the table's order.

Column: vaccines-11-00750.nxml--Hypothesis
Caption: psychological, and individual barriers on the intention to adopt (ItA) digital vaccination services (see **Table 3**)  Results from hypothesis H1 set about adoption barriersH1.1H1.2H1.3H1.4H1.5H1.6H1.7H1.8
Genes (8): H1-7, H1-5, H1-1, H1-8, H1-4, H1-2, H1-3, H1-6
